Paper: PMC6602790 (part 8 of 8)
Gene lists read by software from the paper's tables and supplementary files (Rummagene). Names were converted to human gene symbols, whatever the organism studied; row order is not kept.

Column: pone.0218858.s017.xlsx-Below_1FPKM_in_all-Table_S3_17_List_of_genes_with_FPKM_1_in_the_four_thymic_APCs_n_2055
Genes (1332): BPI INO80E CYP26A1 CRYBB1 TDRD9 CNKSR1 SLC25A35 SLC60A1 SLC24A1 ACSM3 FBXL16 CXCR6 ZNF215 PRICKLE1 CD34 ABCC3 FAM124B DNAJC27 ZNF546 GPS2 GRIP1 CHRNA7 HSPA1L RET RAD54B PRSS36 MAGI2 RASA4 ANKRD42 ZFP14 DTNA UPB1 NRG2 MPP3 RFX3 AMACR RBFOX3 NBPF8 EPHB4 LHFPL4 ZNF283 NBEAL1 NFATC4 ZFP30 SLC22A4 MBD5 ZC3H7B KDELR3 CACNA1D TSHZ3 TBKBP1 PRR12 BBS5 SPRN NUDT6 RUMY3 SLC4A4 HP CDKL5 PMFBP1 EXD3 ITGA1 ZNF485 TMEM231 ANG AKAP19 H3C6 RNF103-CHMP3 IGFBP6 ADAMTS17 FRMD5 TMEM86B AMY2B CAPS TMEM220 DZANK1 FMN1 HDX CES4A DIABLO SAMD3 MAP3K9 BMPR1A SSTR3 BRWD3 ZNF264 EIF4A1 ZNF583 MNT CMIP TPRG1 ASB9 ZNF618 PHLDB2 WNK3 CTTNBP2 POLR3G AGAP9 SEMA3A DDX47 GJC1 IGF2BP2 ALS2CL ALG1L2 MITF CX3CL1 G6PD MED12L MBD6 ADAMTS1 SACK1G TCP10L CTHRC1 GGT6 CLEC4G GOLGA8B ZNF257 ILDR1 SLC4A11 HOXB3 RPP14 NTN1 CAMK1G MAP2K7 BCO2 SOX30 H4C14 PKHD1L1 HTRA3 POTEF TMEM54 SIAE DNAAF10 MOK IRS1 SEMA6C FBXO36 BCL9L APOLD1 KCNJ2 EIF3CL MTMR11 ATP10A ADAMTS6 ZNF233 ZNF682 SBSN IFT56 ZSCAN31 DOP1A ADAMTSL4 BEND4 CEP43 ZNF579 NOL3 ZNF587B WASHC1 AKAP5 PTGFRN ZNF621 IPCEF1 LEKR1 STAB1 PKP4 RASAL2 VSIG10 LMTK1 AGR2 CREB5 CAPN12 SPAG8 GSDMB F2RL2 OTOA PEG3 SIRT4 PGM5 NACC2 CEACAM6 KRABD3 NAPSA ZNF717 PPM1L AMN ZMYND12 DNAH14 CEMIP ARHGAP23 ESR1 PZP RNF215 LKAAEAR1 RNF169 CD109 SMAD6 AZU1 PABPC3 PLEKHA6 HYKK COL4A1 MCMDC2 TMPPE ICOSLG ZFHX2 PRSS27 LRRC63 PDE9A PHLPP2 PDGFC UBE2V1 ADORA2A FCGBP ZBED6 TMEM91 CELSR2 CA5B NAALADL2 AK8 SGCA KRT80 CSMD1 SMTNL1 DEGS2 PRKCA STRADA SPATC1 IVL B4GALT6 DACT3 ZNF891 RORA CHMP4C MACC1 DLGAP3 KCNN2 PITX3 NME2 NUDT12 ZFP37 SPARCL1 ALDH1A2 NLRP6 L3MBTL1 NELL2 CUBN BMP1 H2BC15 SLC19A2 ABHD12B KCNAB1 ZNF814 CRACR2A SIGLEC15 ARG2 METAP1D SEC31B CASTOR2 COL18A1 CFAP73 CELSR1 KLHL3 TRIM46 ZXDA RDH5 LRMDA CRHBP ZNF740 WDR90 ATG2A ZNF658 LOC102724023 MKRN3 NMRK2 AGPAT4 POU5F2 ZDHHC15 EFNA5 CARD10 KCNH8 CERCAM CR1 SMYD3 ZNF571 MTMR7 BGN HSD17B6 DRC4 PILRB ARHGEF18 LOC102724200 NUP62CL MANSC1 ZNF235 TNK2 CYSLTR2 CNKSR2 UGGT2 DLL3 MPP7 ETFBKMT SPEF2 ZNF850 ANKAR ZNF519 BNIPL MRAS PLCE1 SH3RF3 NR3C2 TENM2 PRELP SAMD13 PTCD1 SMO GLB1L C1QTNF6 FKBP1C PIGL ATOH8 BCL6B FAM161B SLC2A11 CYP51A1 B4GALNT1 NF1 SSC4D ALDH1L2 TAB1 WWC2 AZGP1 TDRD10 ZNF70 PLA2G4F NBPF20 SCEL SLC6A9 ADAM22 PRDM8 PHLPP1 RPS10 SLC16A3 AMER2 TENM3 ZNF391 CIDEC CC2D2A CALB1 KRT23 CLTCL1 ARHGEF10L MYOM1 KLHL29 FAM234B EPOP SARS2 DBNDD2 TESMIN ARL17A MAP3K12 HELZ2 ROR2 FUT2 FAM47E ZC3H10 TBL1Y NBPF19 CCDC81 ZSCAN32 F2RL1 PIP5K1B THBS1 SLC22A5 TRABD2A ZNF804A LRRC32 PYROXD2 LTBP2 CCDC13 PCDH9 PARD6B RILPL1 ZP3 ZNF785 CATSPER2 ZNF563 CCNJ MYH15 KIAA0825 TSPAN32 TCTN2 ZNF514 GDF11 FAM131A ZC3H6 C1QTNF1 GRK4 KIF26B LRATD2 C1QTNF3 RBM14-RBM4 FSTL4 NR5A1 RTKN2 ZBTB37 RWDD3 SERHL2 KRT36 FBF1 PLEKHA8 SYTL2 ZNF35 P3H4 EME2 ZNF771 STRIP2 CPLANE2 MEX3B ZNF547 OLFML2A COX20 PTBP2 LRP1 NPR2 VLDLR ZNF282 TLCD1 CACNA2D4 FLG ADHFE1 KLF9 ACACB CLIC5 GLUD2 FOXS1 LSM11 PET117 RYR3 MESP1 B3GNT8 CHRNA2 FEM1A HS3ST3A1 FBXL18 LILRB5 FAM169A CSPG4 LRRC18 CCDC57 ZDHHC23 INCA1 CFAP418 ZNF730 DPY19L2 SERTAD4 LIPH FPR2 LOC102724159 C5orf58 ZSCAN20 MTMR3 NPHP3 ADSS1 DNAI4 CDCP1 FGD4 MYORG MRPS24 MCTP2 VWF C4BPB CHRNB4 LLGL1 BEST1 ERG NME1-NME2 SMC1B URB1 CACNA1H C12orf60 PINLYP PPARG ADD2 GP1BA PKD1 CLDN15 GPAM ZNF343 VNN1 CHRFAM7A CNTNAP1 SPDYE2 RIMS2 HTR7 ZFR2 DOCK6 FN3K DEXI C1RL MAP6D1 SIK2 AVIL DCHS1 ZZEF1 TMEM121B GATD3 CAMK2G NRG4 SIRT6 CLMN TNFSF14 ATG9B TTC28 KCNJ15 LONRF2 SCN3A NRG1 SAMD12 JCAD MUC12 STEAP4 NME5 SNPH VIPR1 SEC14L2 PEAK1 DSCAML1 ZNF829 SLC6A16 NBPF10 CYP46A1 LOC122539214 MFGE8 MNMIP1 ZNF337 TSKS PAX8 ZNF749 IKZF4 PTPRG ALPK2 MYPOP IFT70B ABCA2 PSD CCDC171 SLC27A5 ACVRL1 AHDC1 SULT1A1 HSBP1L1 PEX26 OSMR POLN JAKMIP2 HOXA9 TFR2 PROCR CROCC CLTRN SLC9B1 RFESD C3orf52 ANKDD1B PRDM15 CHL1 FBXO10 PLEKHA7 STON2 ST18 IZUMO4 ZNF285 ARHGAP20 DEPDC4 CDK18 TRPS1 GRAMD1C PCOLCE NOXA1 KIF7 H2AC4 TXNRD3 KCNMB4 USP49 CCDC85C TRIM41 PABPC1L KDM4D ARHGEF38 ENTREP3 RASSF8 KIAA1328 LCN12 LRRC7 ZNF839 ELAPOR2 C7orf25 SELENBP1 ZNF354C ABRAXAS1 SNED1 XYLT1 TGFA EFEMP2 LRRIQ3 RASL10B THSD4 ARHGAP39 LCAT RAMP3 MTG1 PLD1 HCN3 AGRN TNK1 ZNF425 CCDC7 LATS2 RUSC2 NOP9 DNAH11 ASGR1 NSUN7 LTB4R MEMO1 MRNIP ADGRA2 ATL1 HHIPL1 TMEM171 ARHGEF37 FXYD2 KRABD2 S1PR3 CRLF2 CEND1 SLC25A30 ZNF81 ZCCHC18 NOL12 SH2B1 ARHGAP32 WDPCP ZNF782 TBX19 PTGR2 WBP2NL EVA1C EPX RIMBP3 BACE2 DDAH1 ADAMTS10 STARD5 DPF3 CHST14 ARHGAP33 MEGF6 CDKL1 JAG1 EHHADH USP44 GPR162 TOGARAM2 IL22RA2 DHX33 ANKRD13B GBGT1 RDH12 CFH GABBR1 AQP1 SCLY RBM43 ECT2L KLRF1 RAPH1 DNAH17 ELAPOR1 GPAT2 SPATA7 ZRANB3 FAM171B CFAP119 SYNDIG1 PAXIP1 MTSS2 CFAP53 NDUFA7 FAM131C CTIF CEP112 TTLL7 EXPH5 BRF1 GOLGA6L10 PDP2 ATP1A3 XKR4 MTMR8 SLC16A6 ZNF540 ALOX15B CNTD1 FGFBP3 AJAP1 ZCCHC14 GPR137C ZNF280B ZNF221 RAB11FIP5 VASN KCP ZNF707 TNIK AKR1E2 PSTK SLC24A3 RBM34 LNP1 CASP14 ILK RAB9B TMEM125 SZT2 NID2 LOC102723996 PTCH2 ZSCAN23 ZNF555 DYNLL2 MOSMO C6orf52 SENP8 ZNF699 F5 DORIP1 ZNF410 COL6A3 TAF4 MAMLD1 TRIM3 ZNF517 ZNF605 CD244 FGD5 TBXA2R PEX11A EFCAB5 ITGA9 RAPGEF2 SDK2 FBXO48 SIPA1L2 XKRX TCHH IRAK3 OMD DLC1 ABHD16A ELMO3 ZNF853 BCORL1 ARG1 UBE3D JRKL BACE1 SLC15A2 OLFML3 H2BC18 CBLN3 HES5 IL1RAP OPHN1 F3 LILRA1 CCDC170 KLK10 TSPOAP1 BSCL2 DGKG ALG9 SLC1A2 SBSPON ZNF382 SASH1 SDR39U1 ZNF469 TNFSF15 LRRC69 RPL17 CHIT1 RASL11A PLCXD2 PAX6 WBP1 RGPD2 MARCHF10 MPIG6B KCNE3 LRRN2 DAB2IP CNNM2 ROM1 ADAD2 SLIT1 PDE7B CFAP251 MMP15 ZNF19 ZNF8 TIGD5 LRRC2 TRIM72 ANAPC2 LYRM9 MSH5 P2RY1 SPATA1 UNC79 AMPH PROX2 AGAP1 ZSWIM9 POTEI POPDC2 SYT5 PP2D1 PTPN20 DCLK2 NAIP TAL2 RFX1 FGF2 DRC3 MSR1 PWP2 CLSTN2 ARMCX4 SS18L1 CACNB2 AR XNDC1N PDGFRB WDR5B KIF5C SLC6A12 SERINC5 ZNF628 MIA2 MAFK SEZ6 MALRD1 FHOD3 NPIPB11 RDH13 RAPGEF6 MXRA5 CCDC144A DDTL TIGD7 ALG10B FAM171A2 PLEKHA4 CLN3 ISLR C17orf107 GSTM5 TMEM116 PROCA1 CCDC62 CACNA1A AARSD1 TGFBR3 DLG3 FA2H ZNF793 SPON1 EVC2 ZNF525 ABL2 ZNF780A ATP8B4 WNT5A CLGN ZNF442 CNIH3 DISP1 ASB14 AJM1 CBLC SLC4A8 SYNM ZNF396 YPEL4 DMAC2L C5 CARNS1 PPP1R37 PON1 XPNPEP2 LSM14B WDR49 HECW2 ENPEP PGAP1 GPRASP2 CFAP44 SCN11A CEACAM4 TTC21A OPLAH EFCAB13 STXBP4 SPATA33 GLIS2 CALML4 CECR2 MTHFS TSPAN10 ZNF114 NPAS2 GPRC5B FLT1 SERAC1 XKR6 POU2AF3 SLX4 RLN2 ILDR2 OCLN EPB41L1 OSBP2 LRRC37A NUDT7 MAGIX SOCS7 CBX2 TSKU MYO15B KIF6 TLDC2 RIMS4 C2 SAXO4 UACA GRHL1 GCSAML NDUFA13 DOCK4 LRRC37A3 ADGRV1 SYNGAP1 PCNX2 PRORP GARNL3 ACE CLCN6 SIK1 NACC1 CDK11A IGSF21 ZC3H12B DRC12 EML6 FBN1 MYBL1 LARGE1 ZNF324B PLPP7 NBPF3 SPTB C3orf62 PLEKHG4B DGKH NOSTRIN ROPN1L ZNF189 KCNC3 KIAA1549 FAM110B HSD11B2 COL27A1 PNPLA7 MAP3K10 ROBO3 FLCN VAT1L RHD RABGEF1 ANKRD35 CACNA2D3 NPIPA1 THNSL2 HHLA2 CATSPERG BCL2L10 CPA5 QRICH2 PRSS21 ZNF445 ODAD4 OLFML1 ATP7B PPP1R13L IQGAP3 SPDYE21 ACVR2B MTUS2 NRDE2 JAM2 OSGIN1 SOX5 NATD1 NUDT13 CFAP20DC ITGB4 ACVR1C GPR55 IQSEC2 ZFP41 ABHD1 ANGPTL2 FCGR3B GRIK1 ZNF596 DNHD1 ADM2 ST8SIA1 KLHL14 ADAP1 CCDC136 MMP2 PEAK3 PLCB1 C18orf32 PDGFB HRH1 ZNF169 CRB3 PID1 HOXB7 CACNA1F ATP6V1C2 GRIK5 ZNF470 RHCE ADCY9 GLT8D2 CLDN16 ZNF660 SH2D4A FASN EMC6 PRR19 C4orf36 IBA57 NT5DC3 SMIM10 KRTCAP2 TLCD5 GRIN2A ZNF417 ZNF471 KCTD15 PPL CXCL6 CDON RPGRIP1L PPP2R2B CHRNA5 RAPGEF3 EXOC3L1 ZCWPW2 NYNRIN GLIPR1L2 MYH11 TVP23C H3C8 STIMATE EFHD1 S100P BCL2L2 ASPN CASQ1 ANKHD1 CACHD1 LETM2 CAVIN2 ZNF155 PNLDC1 ERF ZNF397 ZNF503 MROH6 NOTCH2NLA FARP1 MRPL46 NIPAL1 TTLL3 A1BG ZNF763 INCENP HYI TAFA5 C2CD4A ME3 UFSP1 MMACHC DNAJC28 MRPL38 DPT PLXNA2 ZNF841 GPHRB CALCB MBOAT4 SAMD4A PDE1B H2BC11 FMO5 GK5 ACSBG1 TNIP3 KCNQ5 ZNF844 GPATCH2 CAPS2 H4C16 IGF1 ECM1 TLN2 NEK11 KRT4 NCKAP5 TGM1 NOMO3 MYO5C LRRC4 COL15A1 OTUD3 TEPSIN RGPD8 TMEM233 BACC1 LRRC46 EFCAB10 CGN ZNG1F PLAG1 CADM2 SGMS2 KCNC4 MATR3 PPP1R3E CACNB4 PHLDB1 ZBTB16 AKAP6 BAHCC1 KIAA1549L NAV2 KLHDC1 ZNF486 SRGAP3 RNF32 MYCN COLQ ZNF780B LPL RYR1 QSOX2 MISP3 CAPN5 NEDD4 DISP2 H2BC8 GPR146 ERCC6 PODXL TMEM17 ZNF599 ELOVL6 GPC2 PRR4 EFHC2 PAQR7 CHMP4A CYP2D6 SDK1 ATAT1 LIPG ASPNAT ZBTB42 FAM13A PLEKHG4 SPTLC3 ZNF687 GDPGP1 HR SLITRK4 U2AF1 HEATR4 FBXL19 RAB39A PGBD4 ZNF883 PTCH1 GDPD1 ITIH1 KLK11 SFTPD MPP2 SLC23A1 OBSCN DOCK3 KMT2D CMYA5 NRBP2 LMNTD2 WDR86 AAK1 EPS8 SFTPA1 BDNF USP54 LIPE AKAP12 FITM2 NEURL4 BEND3 BBS12 DNAH1 NCAM1 DNM1 TBC1D32 TAFA2 EBLN2 LMLN VPS13A SOX6 USP6 CCDC200 TOMM5 KANTR ADAM23 ARHGEF17 SETD1A NPHP4 WNT2B WDFY3 PLLP CDHR3 SLC18A2 ZNF441 RSPH9 SRGAP2B LEAP2 PBLD AGBL3 TMEM52 CCT6B GAREM1 BFSP2 SLC29A2 KLHL17 ZNF713 BMP8A MAMSTR POSTN CACNA1C SYNE3 EYA4 SLCO4C1 FAM78B TUBB8B TDRD6 AKR1B10 CRACD UPK2 LHX2 ZNF347 SLC14A1 INPP4B ZNF765 PTGDR2 ZNG1C NPIPB2 WDR73 AKT3 INSL6 ZNF587 CLCN2 GCNT2 DUSP19 SLC45A4 ZFPM1 ZSWIM4 ZNF527 PPP1R1C POLR1G TRIM61 CRTC1 ADAT2 BEGAIN TRIM6 TBC1D30 GCHFR BCLAF1P2 MICAL3 HCAR3 PRR29 MC1R KIFC3 CCDC121 CCL20 PRDM11 ZNF564 CHRNE SARNP ANKS6 MMP14 BICRA ZNF90 ZNF736 MYO15A GAN NPIPB5 SPSB4 AGAP4 NXPH3 ZNF222 NR6A1

Column: pone.0218858.s017.xlsx-Below_1FPKM_in_all-Unnamed_2
Genes (1330): BMPR1A NPHP4 P3H4 PLAG1 MRAS ITGA1 CMIP AKR1E2 CFAP20DC KLHL3 HDX ACSM3 ZNF469 BMP8A GRIK5 B4GALNT1 ZNF391 COL18A1 SIGLEC15 ALDH1L2 MSH5 AKAP19 F2RL2 TAFA2 URB1 TEPSIN LIPE CCL20 NBPF3 GBGT1 MEX3B MTMR3 RASL11A OMD FAM13A PHLDB2 POLN EFEMP2 EME2 ZNF189 THNSL2 CRB3 H4C14 KCNJ15 PWP2 CEACAM6 PBLD ENPEP ABCC3 POLR1G DPT BNIPL DCLK2 CCDC136 RASSF8 SPON1 ZCCHC18 HRH1 EML6 FBXL18 ZFHX2 C7orf25 ZNF114 F2RL1 FAM131A ZNF839 SLC25A35 KMT2D LRRC2 SPAG8 INCA1 ADAMTS17 KCNH8 CBLC SACK1G KLHL29 ADAMTS6 CACNA1A GPR146 ANAPC2 MOK SPATA7 ZNF525 HOXA9 SLC6A16 NUDT6 FAM171A2 PRSS21 NUP62CL NME5 LOC102724200 CFAP418 TAL2 RFX1 MTUS2 LRRC69 CHMP4A PAQR7 ILDR1 EBLN2 ZNF8 S1PR3 H3C8 SEZ6 H2AC4 RPL17 ZFP30 WWC2 EFNA5 SIK2 PRDM11 SYTL2 MICAL2 ZNF763 RNF169 PPP1R13L BCO2 FBXO48 SLC2A11 ADHFE1 MYOM1 OSMR SMO TNFSF14 RAPGEF3 TNIK LATS2 EVC2 ADSS1 RFESD IQGAP3 AGR2 ALG1L2 PLEKHA8 PRKCA RNF215 BGN NAIP ZP3 GPATCH2 NF1 MMP14 ABRAXAS1 EPOP HCN3 PPP1R1C ADM2 CALB1 LRRIQ3 ROBO3 SRGAP2B PRR29 ZCWPW2 ARMCX4 NRG2 ZNF563 PTCH2 STRIP2 DACT3 KLHL14 C18orf32 ARG2 KLK11 INO80E GCNT2 TRIM3 CD109 H3C6 ANKRD42 ZNF155 CHRNA5 SDK2 NEK11 ISLR ZC3H10 ZC3H7B ZNF347 ADAM22 KRABD2 EFHC2 RAB9B MKRN3 PYROXD2 BCL2L10 PDE1B ZNF583 ZNF736 ZNF233 COX20 WDR5B DZANK1 RPP14 TARP WDPCP PEAK1 QSOX2 RGPD2 C6orf52 SEMA3A FLG CRLF2 KIAA1328 SAXO4 ABHD12B ZNF599 LRRC37A3 KRABD3 PAXIP1 SLC60A1 USP49 ASPN ZFPM1 OCLN CATSPER2 DEGS2 GLIS2 NPR2 AQP1 MTG1 CDHR3 PKP4 CAPS PITX3 HSPA1L CECR2 DCHS1 TIGD7 OPLAH IGSF21 ELAPOR2 GOLGA8A ZNF70 PLA2G4F MICAL3 PTPRG ARHGAP39 ARHGEF17 TENM3 ELOVL6 PTPN20 PTCD1 KCNAB1 GARNL3 CACNA2D4 RDH5 RBM14-RBM4 CDON NPEPL1 LRMDA LONRF2 C1QTNF6 CBX2 TSKS SNPH ROPN1L SLC29A2 VASN SYT5 TDRD9 CCDC85C ZNF471 HSD17B6 PDP2 NPIPA1 ZFP37 F5 AR TDRD10 MNMIP1 NR3C2 IZUMO4 CNNM2 RHD PAX6 ZNF324B GCHFR GLT8D2 CIDEC ZNF425 MAP3K12 DNM1 ATAT1 VPS13A PON1 NPHP3 SCN11A XYLT1 ASB9 BEND3 ZNF605 DGKG ZNF470 ALS2CL CXCR6 CCDC62 CMYA5 ZNF382 DDX47 SLC19A2 ACSBG1 NACC2 LOC102723996 CCDC121 ETFBKMT ZNF517 SPDYE2 CERCAM FA2H SDHAF2 PLD1 MAP3K10 ALDH1A2 ACVRL1 ZNF793 ZSCAN31 CA5B SMTNL1 CLGN FAM124B PLCB1 PLEKHA4 C2 COL6A3 ZRANB3 UGGT2 LMLN LEAP2 ELMO3 ZNF264 YPEL4 RBM43 PIP5K1B ZZEF1 NOL3 ANKHD1 KIAA0825 ZNF699 DRC4 ABL2 KLHL17 RIMBP3 MBOAT4 ADAMTSL4 TRIM6 ZNF717 GRIP1 ZCCHC14 RIMS2 H2BC11 PRR4 NCAM1 ZNF354C LEKR1 MYH15 IVL CCDC171 ZNF35 RUSC2 NELL2 NDUFA13 KCNC4 ALG10B ROM1 KCP MIA2 ANKRD13B RABGEF1 SLC45A4 SAMD13 BSCL2 ARHGAP20 RLN2 FPR2 ENTREP3 POPDC2 BEND4 PRSS36 ZNF235 PGM5 ITGB4 SLC16A3 FGF2 ADCY9 BCL2L2 ARHGEF37 ASPNAT RNF32 FAM110B CD34 CCDC170 ZNF785 CHST14 MPIG6B CHIT1 LTB4R PLEKHG4B PET117 ATG9B DBNDD2 BACE2 WDR86 ZC3H12B CDCP1 CXCL6 RYR3 ZSWIM9 PGAP1 THSD4 C1QTNF3 FBN1 FAM47E GAN RASL10B STON2 PIGL C4orf36 SPARCL1 GJC1 CLN3 ABHD16A ACVR2B CNIH3 SFTPD MAP6D1 HS3ST3A1 HP RPS10 ZNF713 GLIPR1L2 LRRC32 BCORL1 NMRK2 IL22RA2 MYBL1 SERINC5 ZNF337 ZNF90 GABBR1 PTGR2 KCNN2 SULT1A1 ZNF519 MOSMO CEMIP FASN CACNA1D SLC25A30 PABPC3 XKRX CREB5 DOCK4 ZNF587 DPF3 MXRA5 MESP1 LARGE1 MNT NOP9 SASH1 ERCC6 AKAP5 ATP10A NBPF10 PDE9A AZU1 ZNF442 UPB1 EHHADH CFAP53 CPA5 AMN USP44 NCKAP5 ZNF485 PPP1R37 TMEM86B EPHB4 LMTK1 SLCO4C1 ADAT2 WNK3 TLN2 SMYD3 KIF6 ZNF883 LRRC46 PRICKLE1 TTC28 CCDC57 VWF BBS5 SYNDIG1 DISP1 BCL9L NPIPB11 ABCA2 PRR19 LRRN2 PLEKHG4 LCN12 ADGRA2 VIPR1 ZNF749 KLF9 CNTD1 JAKMIP2 DNAH11 OBSCN AJM1 EFCAB10 AKR1B10 ASB3 PSD RAPGEF2 NDUFA7 ZNF853 HEATR4 TESMIN MTSS2 SNED1 PPP2R2B UFSP1 CROCC SIPA1L2 PINLYP STEAP4 CYSLTR2 CARD10 ARHGEF10L KIF26B CSMD1 GPHRB ZNF891 SLC1A2 PNPLA7 PRELP GPC2 PTGFRN BICRA IL1RAP AMPH ZNF417 LOC102724023 IBA57 SFTPA1 ELAPOR1 NATD1 CD244 SPSB4 USP6 NRG1 PTCH1 RIMS4 EFCAB13 MMP15 MBD5 TRIM46 CLDN16 ERF CCDC13 BEGAIN G6PD IGFBP6 PLXNA2 POLR2J3 KRTCAP2 LHX2 PARD6B AGAP4 KCNC3 H2BC18 PNLDC1 KDM4D ECT2L MED12L ZNF841 ANG IRAK3 TBC1D32 LRRC7 ATP8B4 TMEM233 SLC23A1 OPHN1 RGS5 RTKN2 CACNA1F IFT56 DLGAP3 FBXL19 BDNF CHRNA7 CELSR2 FMN1 RAMP3 CHRFAM7A SYNGAP1 DEPDC4 ZNF445 FUT2 ADD2 MMP2 FGD5 SLC4A8 DNAH14 ACE LOC102724159 SLC4A11 ICOSLG DHX33 MACC1 ZNF814 ADAM23 EPB41L1 PRDM15 CLDN15 TTLL3 SPEF2 HECW2 OTUD3 SEC31B SLC9B1 ZNF780A ZSCAN23 TCP10L SOCS7 GRAMD1C DDAH1 AKAP6 CACNA2D3 ARHGEF18 PTGDR2 TGFBR3 CBLN3 CADM2 S100P ZNF280B CFAP119 STAB1 PTBP2 SLIT1 DDTL EMC6 GP1BA ZNF621 PROCR HES5 MRNIP GDPGP1 DNAAF10 KCNE3 SMIM10 AKT3 PRDM8 NR5A1 PPARG SIAE VAT1L PEX11A SSC4D ZNF221 KCNQ5 CUBN ATOH8 KIAA1549L ARHGAP32 DNAH1 FLCN PHLPP1 NME2 SENP8 P2RY1 FBXO10 LRRC4 KRT4 CYP2D6 CASP14 DNAJC27 SPATC1 RNF103-CHMP3 TNK1 TMEM116 VSIG10 NR6A1 MBD6 CCDC39 ESR1 EPX ZNF571 NAALADL2 NOXA1 ZNF844 LCAT EXD3 APOLD1 SDK1 GDF11 MAP3K9 CCDC7 ATL1 PLCXD2 PPP1R3E CPLANE2 KCNMB4 GPRASP2 LRRC37A MROH6 CCT6B SARNP CAPN12 ILDR2 SAMD4A ZMYND12 SLITRK4 F3 NFATC4 FAM161B C3orf52 TXNRD3 MANSC1 NT5DC3 IPCEF1 FAM234B TRABD2A MAP2K7 ASGR1 PKHD1L1 BOLA2-SMG1P6 MCTP2 TMEM121B ADORA2A C1RL SERHL2 WDR73 RBFOX3 KDELR3 SZT2 FAM169A SLC22A5 MATR3 PRORP PLEKHA7 TMEM54 RWDD3 CRTC1 ZNF169 HELZ2 TFR2 EIF3CL SLC6A9 FXYD2 MFGE8 MTHFS DRC12 BFSP2 PEG3 CRYBB1 HYI ZSWIM4 KCTD15 ASB14 BCL6B CTIF KLHDC1 IGF1 C2CD4A GPR137C NBPF20 DGKH PEX26 GPAM ANKS6 DNAJC28 ZNF682 DRC3 NME1-NME2 KRT23 ARHGAP23 CX3CL1 SLC15A2 PSTK TGFA SERAC1 AARSD1 TDRD6 FBXO36 POTEF HCAR3 ZNF579 EXPH5 WDR90 TAS2R14 CHRNA2 EIF4A1 DNHD1 FOXS1 SLC24A1 TMPPE FBXL16 NEDD4 ZFP41 DIABLO FLT1 DOCK6 TLDC2 KIFC3 CCDC81 ECM1 LIPH SEC14L2 EVA1C TENM2 CHRNE ZNF397 CACNA1H MTMR8 XKR4 EFCAB5 COL27A1 RDH12 CLIC5 GPRC5B POTEI FAM131C TMEM231 ZNF740 TBX19 MYO5C KRT36 MARCHF10 SRGAP3 CFAP73 CES4A DNAH17 GSTM5 LNP1 PHLPP2 POU5F2 ST8SIA1 LRRC18 MALRD1 MPP7 HHLA2 ARHGAP33 PROX2 PKD1 ZNF410 ZDHHC15 MYCN ZNF771 DYNLL2 METAP1D RORA TNK2 CCNJ SLX4 ZNF396 WASHC1 PLEKHA6 SAMD3 XPNPEP2 ZNF343 ADAMTS1 OSBP2 C1QTNF1 RPGRIP1L FHOD3 PROCA1 HSBP1L1 LILRB5 KIF7 BAHCC1 KIAA1549 POSTN NBEAL1 ZNF707 ZNF618 UPK2 MAGIX IQSEC2 DMAC2L NLRP6 TGM1 NSUN7 ALG9 CEP43 TMEM220 DISP2 SLC24A3 GSDMB TRPS1 DLC1 STRADA NBPF8 ZNF628 GCSAML LRRC63 TOMM5 CFAP44 AMACR LTBP2 L3MBTL1 ZNF540 C5 DTNA CHRNB4 OSGIN1 PLCE1 NRBP2 TSKU TSPOAP1 MUC12 RYR1 ANKRD35 SBSN MMACHC FSTL4 TAFA5 NYNRIN NACC1 VNN1 COL15A1 NUDT13 ARG1 GPAT2 PID1 AGRN SLC18A2 ZNF222 NRG4 MAFK KCNJ2 AGAP1 SH2D4A SMC1B ADGRV1 ZNF658 NPAS2 UBE3D SPTB ZNF782 SLC4A4 CLSTN2 PILRB SSTR3 INSL6 PPL PMFBP1 TPRG1 MTMR11 CEND1 TTC21A MISP3 VLDLR CAVIN2 MCMDC2 ZNF547 RUMY3 ADAD2 GDPD1 CELSR1 TRIM41 MRPL38 CEACAM4 C3orf62 GRIN2A TAF4 ZNF19 ZNF285 CLCN2 BRF1 BACE1 RASAL2 CDKL5 SLC16A6 RFX3 ZNF514 FAM78B USP54 TBXA2R TMEM91 ZNG1E TTLL7 ALOX15B ZBTB16 C4BPB TBL1Y MYO15B SGMS2 ADAP1 TMEM52 MYH11 SOX5 OLFML2A SAMD12 PCDH9 WBP1 ZBTB42 ZNF780B FARP1 NOSTRIN CLMN RASA4 MYO15A ACVR1C GLUD2 OLFML1 TMEM125 CNTNAP1 TIGD5 NUDT12 SGCA CRHBP PDGFB BBS12 H4C16 ANKAR PHLDB1 MTMR7 IGF2BP2 SH3RF3 CARNS1 PCNX2 CSPG4 LPL CLTCL1 RAB11FIP5 A1BG MRPS24 SLC6A12 CRACR2A FN3K TCHH CYP26A1 ALPK2 CAPS2 PLPP7 ANKDD1B ZC3H6 MEGF6 ZNF555 AAK1 ZSCAN32 RDH13 HTR7 TVP23C PRR12 AHDC1 LSM11 ZDHHC23 NEURL4 ARL17A PGBD4 SPATA33 PLLP CACHD1 TLCD5 CTTNBP2 FBF1 UACA GATD3 NAV2 CASTOR2 SARS2 SCLY NIPAL1 CYP51A1 FITM2 EYA4 CACNB2 RGPD8 SELENBP1 GGT6 ZNF527 GLB1L FEM1A NOL12 LRATD2 CALML4 RAPH1 GRHL1 TNFSF15 TMEM171 ZNF503 TAB1 KRT80 MPP2 CACNB4 POLR3G FCGR3B SDR39U1 SLC27A5 CACNA1C DLL3 JAG1 LRP1 IKZF4 SBSPON LKAAEAR1 ZNF564 DOCK3 PZP AGPAT4 SIRT6 EFHD1 HOXB7 PRSS27 LSM14B NID2 ZNF765 HHIPL1 CCDC144A B3GNT8 NOMO3 NXPH3 TMEM17 BRWD3 DSCAML1 BACC1 SIRT4 PCOLCE AMER2 C17orf107 GPR55 RHCE STXBP4 CAMK1G ZNF660 FGD4 GPR162 INPP4B LMNTD2 DORIP1 CALCB DEXI TLCD1 PABPC1L RSPH9 ZBTB37 BEST1 ZNF730 QRICH2 KLRF1 RILPL1 INCENP HSD11B2 DNAI4 WBP2NL ZNF283 EPS8 GRIK1 IRS1 WNT5A MEMO1 SH2B1 RAPGEF6 ZNF441 CLTRN ERG NRDE2 ZNF546 RBM34 FRMD5 ZBED6 CLEC4G COLQ SOX30 NPIPB5 COL4A1 BMP1 SLC14A1 LIPG FMO5 THBS1 CEP112 ZXDA ZNF587B ZNF687 PDE7B TSHZ3 TSPAN32 CATSPERG ZSCAN20 ME3 ATP7B TRIM61 UBE2V1 PODXL FAM171B MC1R C12orf60 ZNF282 UNC79 SPTLC3 ITGA9 MYORG SIK1 MYPOP XKR6 HYKK FCGBP CNKSR1 SMAD6 TSPAN10 CDK18 PP2D1 CHL1 HR MAGI2 TRIM72 STARD5 PPM1L PRICKLE4 DLG3 LLGL1 RAB39A NUDT7 ODAD4 WNT2B CAPN5 ATP6V1C2 CFAP251 WDFY3 SYNE3 SLC22A4 SOX6 GAREM1 DOP1A AJAP1 ZNF215 ZNF829 OLFML3 CGN AGBL3 ACACB KIF5C RAD54B B4GALT6 AVIL ABHD1 HOXB3 ADAMTS10 ZNF596 SYNM MAMLD1 ZFP14 LYRM9 SCN3A ATG2A CR1 ZNF257 KLK10 NAPSA POU2AF3 TBC1D30 SETD1A MPP3 GOLGA6L10 TBKBP1 CDK11A ROR2 ITIH1 BPI ARHGEF38 CCDC200 STIMATE SPRN HTRA3 ZNF81 AMY2B CAMK2G PEAK3 CHMP4C TCTN2 MAMSTR ST18 CNKSR2 AGAP9 CDKL1 DAB2IP ZFR2 TOGARAM2 PDGFRB SCEL CFH OTOA SERTAD4 SS18L1 JRKL DPY19L2 ILK MITF CRACD SEMA6C ZNF486 RET GPS2 CLCN6 CTHRC1 AZGP1 C5orf58 FGFBP3 PDGFC ZNF850 JAM2 GK5 MRPL46 H2BC15 LILRA1 U2AF1 CC2D2A CYP46A1 AK8 EXOC3L1 ATP1A3 ANGPTL2 LETM2 PAX8 WDR49 DUSP19 LHFPL4 NTN1 JCAD AKAP12 MSR1 MYO18A CASQ1 TNIP3 ZNF804A GRK4

Column: pone.0218858.s016.docx-0-Protein
Caption: indicator genes (S1 and S2 Figs) previously established in the human thymic cell types (**S2 Table**)  List of proteins present in each human antigen presenting cell type and their respective genes used to validate the APC purity.(DOCX)  Click here for additional data file
Genes (10): FOXN1 XCR1 IL3RA CLEC4C AIRE THBD CD19 NRP1 CD22 CLEC9A

Column: pone.0218858.s016.docx-0-Corresponding_gene
Genes (13): FOXN1 THBD CLEC4C CD19 XCR1 NRP1 CLEC9A ITGAX CD22 AIRE LILRA4 IL3RA MS4A1
